Paper: PMC9299869
Gene lists read by software from the paper's tables and supplementary files (Rummagene). Names were converted to human gene symbols, whatever the organism studied; row order is not kept.

Column: CYTO-101-140.nxml--Unnamed_0
Caption: used a combination of nine antibodies (BD, Biosciences) labeled with different fluorochrome: CD45 V500‐C (**2**)  Antibodies used for the staining of the peripheral blood and the identification of the B‐cell populationCD45CD19CD24CD27CD38CD21IgMIgGIgD
Genes (6): CD19, CD24, CD27, CD38, CR2, PTPRC
